Source: Rummagene, which extracts columns of genes from supplementary tables. Genes are given as human symbols even where the study used another organism, and not in the table's order.

Genes (1745): FNBP1, PLCB4, PSMA2, SSB, COPS5, SF3B6, LDHB, UBE2L3, MTHFD1, GADD45A, CSNK1A1, CTBP2, RHOB, NME2, SLC52A2, NUF2, PCDHB11, SEPTIN9, MSMO1, RPS10, RSU1, EMC3, SQSTM1, PSMC3, RCN3, SLC16A1, NCLN, LSS, PLSCR1, SNAP23, KLF6, TERF1, TAGLN2, S100A13, NOL6, MYO10, SH3PXD2A, PSAT1, KRAS, PTGIS, PLAA, COL5A1, SPARC, WDR33, POLR2L, RNPEP, SRP72, SAR1A, PEX19, RAB21, SNX19, FKBP10, CFAP36, SLC20A2, CLINT1, AZIN1, SRSF6, PLXNB2, MICU1, TMEM9B, ARF4, LMNB1, STEAP3, TUBB6, FAS, MYH9, SSR2, RAB3B, FKBP9, BFAR, CERCAM, IFITM1, PRPF6, RPLP0, MXI1, MGAT1, HEG1, DAB2, ZNF451, OTUD7B, ALDH3B1, REXO2, GINM1, FIBIN, FAXDC2, NR4A3, VCL, IGF1R, DKC1, ACTB, LAMB3, MVB12A, INTS1, GLIPR1, NLGN2, UBE2Z, FADS1, CD109, SLC9D1, H3C12, TBL3, TMEM259, SDC4, ASPM, COL11A2, EEF1G, CCZ1B, ZBTB20, TBC1D19, PTPRG, CDK7, CCNB1, SLC30A1, ITGB5, SLC1A4, RHEB, TRAF3, GPAT3, TMED4, SMAD3, BCAT1, CLEC11A, MBOAT7, UIMC1, MCM4, PRKAR1A, RPS7, CTNNA1, POLR2B, CLPTM1, PLAU, TRIM32, PTOV1, KCMF1, P3H1, PGAM1, SLC39A14, CALCOCO2, TXNIP, SLC26A11, STXBP3, POMP, CTSS, SGCB, KIRREL1, HIF3A, BTN2A2, SERPINB8, TMEM231, VPS13A, HMGN2, ABHD17C, CDK1, SNX6, SLC26A6, USP34, CD276, OSMR, CLN3, SCAMP3, SEPTIN11, GPNMB, NRAS, NOC2L, PIGG, ANKIB1, RAB11A, RPS8, CD9, CCND1, FBXO3, PCDHGB7, CDS2, ARIH1, ABCC10, DEF8, ADD1, CDKN1A, ACSL3, DERL2, TPT1, CD320, FAM234A, GNG12, ITPRIP, AEN, NUP160, PAMR1, FASN, MT1A, GYPC, PSMD14, BRAP, PIGT, IFI35, TNFAIP1, VDAC2, HNRNPK, SMCHD1, SKIC3, EFEMP2, SYVN1, EMC7, RHBDD3, PPP1CA, EIF3I, DNAJA2, UCHL1, SERPINB7, NCKAP1L, ATP9A, ARHGEF40, RFTN1, CRLS1, PSD3, RBPJ, SLC43A1, GSTO1, DDX5, AP1M1, GPR158, NIBAN2, IL1B, SUN2, CNNM3, GAPDH, BTBD2, RPL35, RPL22L1, NISCH, PSEN1, SEC11C, SPRYD3, PSMB1, BIRC2, OLFM2, APMAP, DPY19L4, PML, BNIP3L, TTC9C, ZDHHC9, PYGB, ABCC9, PIP5K1C, OS9, SLC12A2, PRPF8, STYXL1, NCAPG, SMIM10, GET1, NAA20, MLH1, NEDD8, DPYD, COL6A2, LAGE3, DNAJC16, KIFAP3, TWIST1, H2AC17, PCLAF, PPDPF, F2R, FST, SLC23A2, PSMD1, NEGR1, PIK3R2, LUM, C3, ITGB1, RAD21, FZD7, SDC1, WNT5A, TMX3, PAPPA, ANAPC5, PNMA1, LAMTOR1, VCP, SNX7, MFAP3L, ALCAM, IQGAP1, DPAGT1, CTNNAL1, ID1, SEL1L, EXT2, IL11, ID3, ETNK1, ZNFX1, CRY2, SH3GL1, TRRAP, EHD2, OSBPL3, NUP54, NUP188, CALU, SLC4A4, PDIA3, COPA, SCAMP1, EBNA1BP2, TMEM214, TNFAIP2, HMOX1, RCE1, STK17B, SRSF3, PSMA4, ABCC1, TMEM165, PPP2CB, MBTPS2, TAF1D, ANXA5, LMAN1, IGFBP5, XRCC5, LPAR1, CTSB, TRMT112, STX7, CDC42EP1, CNOT11, HDLBP, PLTP, CBLB, CYP51A1, ABCB6, ELFN2, TSC2, ACTN1, C5orf15, DYNC2H1, TPM1, MYL6, FAF1, TMEM98, DHX15, RPS15A, AP3S1, SPG11, BMPR1A, TRPM6, EHD4, GANC, POMT1, YWHAG, SLC16A3, TMEM87B, NAA38, RAB35, FLNA, LMF2, FBXL5, SLC38A6, PAM, TMED9, AKR7A2, TMEM106B, MR1, WLS, PLD3, HSP90B1, KRT18, CNN3, TCIRG1, SLC41A3, WDR43, SNRPD2, ARHGDIA, JAM3, HLA-A, ICAM1, PDGFRA, PCNX1, CAVIN3, QSOX1, TRIM5, RNF123, DNAJA1, KCNE4, PFKL, DPP9, MBD5, ASPH, CD151, RRM2, ATXN3, PFN1, TBC1D2, STT3B, CNPPD1, BASP1, DDX60L, TIMP1, TBC1D17, AMBRA1, UBXN1, PTP4A2, PPP1CB, UBE2D1, SLC16A7, MYOF, GGA3, NUP107, RNF10, HUWE1, PFN2, VTI1B, TMEM41B, TOP2B, NT5DC2, CUL1, FOSL2, NQO1, SLC6A6, CHAC1, TMEM131, SEMA4B, ATP6AP2, RNF5, BTBD1, DDI2, PSMA3, PSMA6, BIRC7, KLHL9, PEG10, STAT2, CEBPG, SMIM14, MRTO4, WRNIP1, SLC35E4, SLC20A1, MAP2K2, HSPH1, VPS33A, ID2, GDI2, BACE1, PLCXD1, TRAM1, SLIT2, EPB41L2, PTGR1, MORF4L1, AXL, TCAF1, PLOD1, MRFAP1L1, PTPRK, SEC63, PTPRF, MYO6, INSIG1, H2BC12, SAPCD2, NCOA4, TUBB, COPS7A, VAMP7, NAA10, PI4K2A, UBQLN2, DCTN3, RPL7A, TRA2A, GANAB, NPC1, DOCK5, SNRPG, POLR2G, CSPG4, DARS1, RPL4, MSN, MARF1, RPL15, PPP2R1A, SPRY4, AFF4, RGPD3, ACTR3, HIVEP2, P4HA2, ATP2B1, TXNDC17, PRPS1, IKBKG, ATP2B4, CANX, VAMP5, TUBB8B, GSN, ATP6V1E1, PTPRA, CALR, PABPC1, JUP, SEPTIN10, SAE1, PCM1, ATP6V1A, PSMD4, GLIPR2, NUB1, ZWINT, TWSG1, PTDSS1, IER3, ADAM10, ITGA3, LRR1, ZER1, CD248, SMC5, COMMD9, ITGAV, GSTM1, BAG2, PRKAG1, MARCHF7, COL12A1, STAT3, CETN2, NCSTN, TOR4A, TPR, TNK2, ATRAID, AGPAT2, NR4A1, TMEM119, YOD1, DOCK1, BNIP3, RNF114, RANBP6, DDX39B, STIP1, SLC6A8, GNB1, TNC, BIRC6, RNF13, RIC1, ANPEP, YWHAZ, PIP5K1A, SLC1A5, CORO1C, SRRM2, SPPL3, TTC17, SLC1A1, PANX1, MKLN1, DCAKD, SERTAD3, SLC35E2B, ACKR4, BDKRB1, HLA-E, HSD17B6, POLR2E, WRAP73, RPN1, CNTRL, SSR3, SMARCE1, UBE2M, STEAP1, DHX9, F2RL2, DYNLRB2, ATP11A, PNPLA2, SLC4A7, TAPBP, DUSP6, TPCN1, SKI, MEGF8, ACTBL2, RABGEF1, COL6A1, PSMD2, SLC7A5, RPS27A, NUP98, IFT122, ALDH9A1, ERBB2, AKR1B1, TSPAN10, RPS3A, PAICS, MYL9, SESN2, TACC1, THBS2, DPP3, PKM, FZD6, ITPRID2, HERC4, PPP3R1, FAP, ENO1, TERT, ENC1, TUBA1B, KLHL22, PPP4C, PTGS1, PTTG1IP, ZZEF1, NUP37, EGFR, PDIA6, ATR, ARL8B, VDAC3, URB1, ARL15, VDAC1, PPP1R7, APOL2, NDUFS5, TMEM50A, EIF3H, PFDN2, ARHGAP1, RTL8B, RPS11, ELOVL5, RAB5B, AP3S2, GAA, ZFYVE16, CD99, CTNND1, ABCF2, CADM1, CDK9, VIRMA, SIDT2, RCAN1, SDC3, TUBGCP2, NFYC, IARS1, SLC39A7, COMMD4, STEAP2, SUN1, AIFM2, HERC3, P4HTM, ST7L, SEC31A, MYL6B, TNFRSF11B, RPL29, PIEZO1, SF3B3, ITGA11, ADAM9, EIF3CL, SLC67A1, OGFR, AHCYL1, MAP2K3, TM7SF3, OTUB1, ACLY, PIK3R4, BABAM2, ERGIC3, H2BC5, ANXA6, HPCAL1, GART, CEMIP, DCUN1D1, OLFML2A, MVP, NT5E, PPP1CC, TTYH3, HAX1, MAGED1, ILF3, MYL12B, UBR2, EIF3E, CNOT8, UBE4B, SUMO3, ERGIC1, SIRPA, ARPC5, GNG11, GTF2H3, LRP1, ZMPSTE24, SERINC3, UBXN7, ITGA5, PCDHGC3, HECTD1, RASA3, MTX1, SLC16A4, JAK1, FMNL3, STAT6, SERF2, MME, PLPP3, CCNG2, PEX13, ETS1, NACA, UBE2O, WWP1, FARP1, BDKRB2, RPS17, KEAP1, ERCC2, ERH, SEC23B, CTPS1, SIVA1, HAS2, TOP2A, RNF169, LIN7C, ATF7IP, IL6, UBXN2A, TMCO1, MED23, RPL14, CDH11, SELENON, ANKRD29, SAP18, YWHAQ, PPP4R2, RNF24, TMEM248, TAF13, C1orf21, CYFIP1, UBA6, CCT6A, DLG1, MARCKS, YBX3, NOMO3, CDK5RAP3, BCAP31, BTN2A1, IGFBP4, SLC30A5, CD81, RIN1, TRIP12, TECR, DCHS1, SHMT2, LMNA, RPS20, TPM4, GIGYF2, HAUS5, CCT3, ANXA1, FAR1, MYO1B, SERPINH1, NADSYN1, AP1S1, TRHDE, UBE4A, ANXA11, CAPN2, VPS13B, ITPR3, VKORC1, APRT, ATP1A1, BACH1, XPO6, DEGS1, QTRT1, ITM2B, GPAA1, EPHA2, RBPMS, LRRC57, RACK1, UBE2K, EPAS1, MFSD1, PSMB7, HBEGF, TCEAL2, DEK, ATP2C1, CRTAP, TRIM34, FAF2, CASP4, ZSWIM6, DPM1, APPL2, TNFAIP3, VPS45, STAG2, CCT5, XPO1, PCBP2, LYN, ZDHHC6, ST13, CHPF, GNAS, NONO, DNAJB6, SGCE, TCEAL9, GIPC1, HSP90AA1, PLSCR3, S100A11, SACS, RABAC1, DAD1, KCNJ2, RAN, SPC24, HDAC2, MYC, MT1E, G0S2, TM9SF1, SERPING1, RHBDD1, RPL28, AMOTL2, TRPV2, KIRREL3, TCP1, MELK, HAT1, SEMA5A, S100A4, SPTLC1, RPS2, FGFR1, RAB1A, SPRED1, RIN2, ZMIZ1, ITCH, KDM5B, HIP1, LRRC58, PRMT1, S1PR3, LANCL1, POLR2F, TGFBR1, KIDINS220, RNF185, PLEC, PIGU, UBE2C, NUP85, EVA1A, CNOT9, FANCA, HSP90AB1, RPS15, SSPN, ARMCX3, MXRA8, CYB5R3, DOLK, APP, RBBP7, SMG9, AEBP1, VAT1, ZDHHC5, CACNA1C, TMEM200A, SLC3A2, SMPD4, TM9SF3, ATP2A2, UBR1, TFG, UBAC2, HERC1, DHRS7, MAPRE2, PRKAA1, IGF2R, PICALM, TRAFD1, SLC43A3, GAP43, COMT, S100A6, NDFIP1, YIF1B, INTS7, SLCO4A1, SLC2A1, PSMA5, TARS1, EIF3L, AATF, FBN2, PFKP, ATP6AP1, GPRASP3, NGLY1, C1R, FRMD8, SKP1, SGTB, MYSM1, TAPT1, NES, HSD3B7, IER2, CLIP3, ATP1B3, CA12, RRAS, GRIA3, LGALS1, LZTR1, FRMD6, NR2F1, GMPPA, LAMTOR4, ARL2, BSG, UBTD2, CUL9, BROX, THADA, NUP93, DHPS, IL7R, CHP1, TTC8, TNFRSF1A, UBE3A, VPS26C, CD59, SURF4, SLC46A1, SNTB1, UFD1, POLI, TMEM120A, ADCY7, NECTIN3, RECQL, TRAF2, EEF1A1, H1-4, KLHL21, H1-2, DDB1, FBLN1, CDC42BPB, FYN, POLR2A, KDSR, GPR176, PLS3, RPL18, SNTB2, VPS18, MPZL1, PSMC2, LMNB2, H2AX, TMED10, SLC4A2, PRCP, RPS9, SLC5A3, SNX3, SPART, GGCX, PHLDA1, SLC12A4, KPNB1, GUSB, LRRC1, ATP5MK, IL6ST, LIMA1, ITPR2, H2BC17, ATP13A3, TPI1, PSMF1, PSMB5, GNA11, H1-5, RFT1, PLAT, ABCD1, PPP3CB, XPC, TPM2, CAV1, EEA1, NSFL1C, CAPN1, NSMCE3, PAQR7, ATF4, VIM, ABHD2, ANKRD13A, NBAS, RAB34, SERPINE1, ALPK2, MAD2L1, SKIL, SSTR1, RAB5C, LDAF1, EID1, ABCC4, RPL13A, SLC9B2, RAB5A, AFG2B, CBX3, SEC62, COXFA4, DAG1, HNRNPM, PSME4, RPN2, RASL11A, SF3B1, HSPA5, CCDC50, ADCY9, ATP8B1, NDFIP2, USP25, TP53, NPM1, HNRNPU, BBS5, SARAF, SFT2D2, MACROH2A1, CLMP, HYI, ANO6, TRIP13, UXT, TYMS, ZFP36L1, ELL2, STC2, NAGLU, TOM1, EIF3A, MAEA, COLEC12, FBXO21, ANKFY1, TOM1L2, TUBG1, SEC23A, SDHC, SP140L, MAT2A, GNA13, KIF7, LGALS3, WFS1, CDIPT, GOLGA7, SLC38A1, TCEAL4, EIF2S1, AP5B1, PPP2R5E, APLP2, NUP205, STARD7, RAC1, GBP2, DPP8, WASHC4, MARCHF6, FADS2, PFDN1, MTCH1, MXD3, H3-3B, SPCS3, IMPDH2, MPDU1, TBCD, MICU2, OXTR, YIPF3, HPRT1, STK17A, GYS1, RPL8, SEPTIN2, FLOT1, TSG101, CSDE1, CALM1, UCHL5, TOLLIP, ERBIN, GMNN, PKD2, YBX1, MRPS6, MTR, AP1G1, DPYSL2, ASXL1, UBE2T, CDH2, SLC25A46, C6orf89, BLTP2, RNF149, MRC2, TMEM43, RAB2A, RNF167, HSPB1, PSMC6, DCBLD2, PRMT5, VASN, SEC61G, MT2A, RPS4X, CREB3, ZUP1, POTEF, WDR11, PRKCA, MTHFS, SOAT1, ACBD3, BCL2L1, HIVEP1, FHL3, SLC22A4, ZDHHC20, RAB12, ABHD12, CCT7, MCL1, SPCS2, FANCI, PYGL, KCNG1, DDX6, RPS3, NEDD4, AUP1, SKIC2, PTPRS, RUVBL2, TNKS, BCAP29, PTGS2, MORF4L2, EIF4A2, TMEM45A, SMOX, HNRNPD, TFRC, TMEM9, KNTC1, ANTXR2, AK2, AP2M1, ALDOA, TSEN34, FGF5, MMP1, DUSP14, AP3M1, CYRIB, AP2A2, ZBTB6, SH2B3, SH3BP4, TMEM161A, HSD11B1, SYNJ2, SNURF, SGTA, CPSF1, UBE3C, DSE, SMU1, SIL1, TENT5A, CFL1, PET100, HLA-B, ANXA2, TMBIM6, ECE1, KCTD10, H2AC8, BUB3, CDC16, RELL1, FAM111A, UBAP1, SPRTN, ARL6IP1, SUV39H1, ILK, ACVR1, PSME2, MYCBP2, TLE5, SYNCRIP, ANAPC7, SERPINE2, PSMB4, GRIK1, ARCN1, ACTN4, NOL11, SHARPIN, FYCO1, RNF31, AMFR, CUEDC2, PCNA, PIGK, HUS1, CSNK1G2, SUMO1, LAPTM4A, PSMD13, COPZ1, TIPARP, SECTM1, DHRS3, HIF1A, CCDC71L, RAD23B, PSTPIP2, GPI, TMEM192, TGS1, SLC38A12, RP2, TMSB10, RHBDF2, SCP2, NCKAP1, MEF2A, STAM2, AHNAK, PSMB3, EMC8, ARL6IP5, EIF4A1, TMX2, MCM7, MCM6, RALA, SET, CCIN, RHOBTB3, BRCC3, EIF1, CNP, UBA3, FBN1, CREB3L1, CRABP2, UBXN4, ACSL4, CDC50A, NBEAL1, UTRN, CDC23, CAVIN1, ANTXR1, GPHRA, ADAM17, SLC7A11, PPIA, EEF2, PI4K2B, LPP, PPP2CA, PMPCA, CACYBP, PLIN2, FBXL3, PLK2, STT3A, LOXL2, NCAPD2, ATOX1, ABCE1, PSMD8, AMIGO2, CDC42, KBTBD2, PDCD6IP, WIPI2, MOXD1, SMAGP, SNX9, MLX, SLC35F5, HEATR1, OSBPL8, COQ2, S100A10, GJA1, LRRC43, TXNL1, MOV10, EPN2, CHRM2, BDNF, SLC15A4, RNH1, TMEM39A, TRIM28, ELP3, KHDRBS1, HIRA, TGFBR2, FANCC, UBR5, SNRPA1, LAMB2, AURKB, SLC29A1, FDFT1, CD44, RNF6, RPL19, TM9SF4, ANAPC1, REEP3, RER1, OTUD5, PSMA7, SSR4, HRH1, CLDN12, FZD1, MMP2, PSMC1, POLR1A, IGF2BP2, BCAT2, ACO1, PSMB2, RPS24, BCORL1, ACTR2, C1GALT1C1, UGCG, BZW1, TSPYL1, RBCK1, MPRIP, GREM1, DCAF6, LY6K, ATP2A3, GNAI3, PRKDC, SGMS2, PSMA1, NR3C1, BMPR2, FDPS, RPL7, HK1, UHMK1, SMC4, UBB, RTN4, DPP7, GBE1, VAMP2, PHGDH, MYLK, CRIM1, SBDS, TNS1, TMEM59, RNF168, APH1B, CAP1, RRAGA, P4HB, ROBO1, EMC1, PIM3, BGN, CLDND1, GPR68, GPS1, SLC38A10, WDR1, FN1, MAGED2, SLC9A7, CCN1, USP14, URGCP, BOD1, GPX8, DVL1, TNKS2, CMIP, DCN, RPSA2, UCKL1, RPL3, RRAGB, CAVIN2, SNX14, ARF6, EPG5, RNF187, OPTN, TALDO1, YWHAB, SEC61A1, PCDHB10, FOCAD, ADIPOR1, RAB13, FZD2, DSTN, UBR4, SC5D, SLC75A1, PLRG1, TMED7, GTF3C1, EMC10, NUP155, CHIC1, USP24, CHIC2, CALD1, PTGFR, CD63, DNAJC13, MAP1B, NAV1, LLGL1, AIMP1, ATL3, INPP5A, SLC7A1, PSENEN, TRAPPC3, USP22, ARRDC4, YARS1, TMCC2, TRPC4AP, UBAP2L, CBX6, MASP1, ATP2B3, CLIC4, CMTM3, DDIT4, CTSC, RHOC, SLFN5, ATM, RABEP2, ITGA2, SLC44A1, FLII, PTMS, FHL2, KLHL11, TMEM39B, VAMP1, VANGL1, CUL5, MXD4, UAP1, KLHL7, VAMP4, PSMD5, PSMB6, CD46, GLUL, MACROH2A2, ARPC1B, IFITM10, RPS13, SRP14, TAP2, NFE2L2, WDR6, ASCC3, CAPZB, ANXA4, TLN1, HM13, EPN1, EPS15, LAMB1, MED16, PLD2, SLC19A1, SERPINB2, PDGFRB, MYO1C, RNF213, SPRED2, RDX, SELENOF, EHD1, RPS4Y1, ARL8A, DUSP1, LAMC1, PLEKHO2, BAG6, SCN9A, NEDD4L, COL6A3, VPS13C, FANCD2, PTK7, UBASH3B, VARS1, POP4, STX4, PLEKHM3, ALB, SLC38A2, HGS, PSMD7, CAPN15, KMT5A, ZFYVE28, NOP9, FTL, PCBP1, TRPM4, PTMA, DIP2B, RHOT1, TADA2A, DCTN2, IFNGR1, THBS1, SCAF1, SUMO2, GNB2, AHR, RAD18, SRGAP2, AP2S1, PGK1, TRIB1, HSPA8, SNU13, PLOD3, RNF145, HMGCR, UGGT2, RIOK3, CLTA, GNAI2, HSPA1A, CTNNB1, DNAJB1, PLBD2, RPL18A, PLOD2, FADS3, HMGA1, SLC14A1, LTA4H, USP9X, ANKH, IL32, FAM199X, MMP3, PPM1G, IL13RA1, FAT1, RPL10, MOAP1, SCD5, XPOT, ENPP1, RHOA, ABCB8, DNAJB2, DSEL, PFKM, PCNX3, STX12, SMARCA1, MXRA5, RPL10A, ACTL6A, UBA1, RPL30, RPL13, HK2, CNTNAP1, NUP88, RND3, CKAP4, NME3, TNPO1, WDR19, AARS1, ELP2, RPL6, CUL3, EPS15L1, MFAP1, RICTOR, NIBAN1, RPL26, RILPL2, PGM3, RBMS1, LDHA, RRM1, CPD, SLC2A10, TMSB4X, ABCC3, ACTR10, NRP1, NCAPG2, SRSF7, SEC22B, SCCPDH, ANO10, PCDHGA6, UBA7, TKT, SLC2A3, TBC1D2B, ERLIN2, BTN3A3, LMBRD1, ARSA, ATP8B2, ABCD3, MINDY2, LASP1, TDP2, USP5, MAN2B2, TBX3, MORC3, H4C16, CREB3L2, MGST3, ST3GAL1, ASNS, CSMD2, MIB1, GNAI1, ADRM1, SNAPC3, MGRN1, CASK, CAD, CAPNS1, USP11, PDZRN3, RAB24, STXBP1, RAB23, CFLAR, UBE2N, RAD23A, CLTC, ESYT1, RXFP1, IGFBP7, RTL8A, PLXNA3, RSF1, SLC1A2, DDOST, GARS1, AP2B1, SH3BGRL3, RPL24, DYNC1H1, RUSF1, ITM2C, SLC8A1
Column: mmc2.xlsx-KGG_peptides_MG132_2H_IP-Gene

Paper: PMC11260378 (part 2 of 3)
